Source: Rummagene, which extracts columns of genes from supplementary tables. Genes are given as human symbols even where the study used another organism, and not in the table's order.

Genes (17): SON, TGFBR1, KDELR1, SF3A2, STRN4, SMARCE1, ATN1, NR2F2, CCT6A, CASP3, TOPORS, TAGAP, KIFAP3, MAP3K10, PLEKHG2, RAB11B, IQGAP1
Column: pone.0079298.nxml--Unnamed_0
Caption: dataset. Rank order correlation identified 17 genes that correlated with p<0.05, as shown in **Table 4**  Correlation of genes with paclitaxel response in breast cancer cell linesCCT6AATN1STRN4RAB11BNR2F2TOPORSIQGAP1TGFBR1CASP3KIFAP3SF3A2MAP3K10TAGAPSONKDELR1SMARCE1PLEKHG2

Genes (81): FHIP2B, NUCB2, NIF3L1, ATMIN, RSF1, IQGAP1, SELENOM, CEACAM5, EXOC4, HCLS1, ZNF552, WASHC5, FOXO1, TYK2, FKBP5, FAM24B, MCM4, LIN7C, KTI12, NADSYN1, MRPL55, PCLAF, PLXNB3, ASB13, SMARCA4, ERAP2, WDR6, EHMT2, BARD1, SMC3, PDCL3, PROM1, USP53, LBR, PPA1, IMP4, NUP214, SLC12A7, FAM13A, ZNF329, HSPH1, POLE, GNL2, CPPED1, RUVBL1, ZNF232, GEMIN8, MRPL3, EPRS1, NBEAL2, ECHDC2, ZNF576, TAGAP, NEMF, XPOT, SMC5, FOXA1, MCM3AP, NINL, KIF3A, MRPL48, KDM6A, CYSTM1, IL27RA, DDA1, RNF34, OTULINL, ACADVL, AP2A2, RPL3, CDR2, PHF20L1, SUPT20H, EDEM1, NUDT1, NIPAL2, FLII, AP3S2, PKP4, LRR1, TESK2
Column: pone.0079298.s010.xlsx-Sheet1-Unnamed_2
Caption: largest number of candidate eSNVs among the HER2-positive cohort, with 83 high-confidence candidates nominated (**Table S8**)  Summary of Sanger sequencing validation results. Sanger sequencing details of 83 high confident eSNVs nominated in a HER2-positive tumor sample (BTC40) for validation.(XLSX)  Click here for additional data file

Genes (80): SMC5, CYSTM1, ZNF232, PKP4, MCM4, KDM6A, ACADVL, TYK2, FOXA1, GNL2, RPL3, USP53, BARD1, IQGAP1, ECHDC2, FLII, PLXNB3, IL27RA, CPPED1, WASHC5, KIF3A, FOXO1, ERAP2, OTULINL, ZNF329, SELENOM, NUDT1, HSPH1, NIPAL2, MCM3AP, ZNF576, FKBP5, MRPL55, TAGAP, HCLS1, GEMIN8, PDCL3, ASB13, KTI12, RUVBL1, IMP4, EPRS1, EDEM1, MRPL48, RSF1, MRPL3, SLC12A7, DDA1, NINL, FAM24B, PHF20L1, NBEAL2, SUPT20H, LIN7C, SMC3, NADSYN1, PPA1, NUP214, WDR6, AP2A2, ZNF552, PROM1, LBR, RNF34, SMARCA4, EHMT2, ATMIN, PCLAF, XPOT, FAM13A, LRR1, NEMF, POLE, AP3S2, FHIP2B, TESK2, CDR2, CEACAM5, EXOC4, NIF3L1
Column: pone.0079298.s010.xlsx-Sheet2-Gene

Genes (673): CD226, FBXW9, RNF149, PMS1, SPATC1L, CDC73, IRF2BP1, COQ10B, CAPZA2, SIKE1, YAF2, FBRSL1, SORBS3, MRPL42, MED1, ZNF143, ATXN2L, PPDPF, TMEM123, TMEM167A, SLC35A5, RELA, ZNF253, LRRC40, RNF6, SMAP1, SCYL2, HAT1, BCL3, TRAM1, NOC3L, CCSAP, XRCC3, SCFD1, BRD7, PTOV1, ABHD8, LZTS2, WDR48, ZDHHC20, NEURL4, TBL3, ANKRD9, ANAPC10, TPGS1, TMEM263, SETD1B, UBE2E1, GPATCH11, CHUK, HSPA13, SDHAF2, ORC5, TGDS, UBE3A, ZNF737, ZCCHC9, COPB1, YIPF4, RPE, SLC38A10, ARSA, RIOK2, C2CD4A, IFNAR1, RAB3GAP2, GNPAT, BNIP2, PPT2, UBALD1, ABHD17A, SP2, OXSM, MOB1A, VPS41, USP47, ZHX1, RPS6KC1, RBM27, MRPS18C, ZNF480, AGTPBP1, CASP3, TMED2, WIZ, RSF1, AIRIM, CWF19L2, TTF1, CNEP1R1, SLC35B3, B9D1, CDKN2AIP, ABHD5, PICK1, BCLAF1, MAT2B, HAUS2, ATP6V1D, CYB5R4, XRCC4, CASKIN1, FOXN2, FBXO48, TBC1D23, SMC6, RABGAP1L, GPALPP1, CD151, CRLF3, PYROXD1, PHF6, REXO1, OLA1, PIK3CA, NPAS1, GAK, SCRN3, ZNF738, ARL5A, ESF1, GMFB, PPP4R2, LARP7, TOPORS, NDUFB3, DOCK6, GGCT, USP3, SMCHD1, BECN1, PFDN4, TAF6L, FAM217B, ALG12, PPP1CC, CCDC90B, LTBP4, RBM18, RPAP3, CUL3, DCUN1D1, BTBD2, PPWD1, SMPD4, TPMT, PRAF2, COQ8B, RANBP2, ZNF148, ZNF124, GGACT, SRFBP1, TOMM70, INPP4A, DPH3, MTERF1, ZBTB7A, SMC3, GON7, RMP64, DPH1, PCNP, MED4, OPA1, NDOR1, CTDNEP1, INPP5E, UBXN6, EME2, IFT20, NLGN2, LYPLA1, DNAJC28, CEPT1, RAB10, CREB1, B3GNT2, PEX10, RHOT2, NEMF, HYCC2, MAGT1, MLLT1, TIGD5, MAPK7, ALX3, CLPX, PRELID3B, MRPL45, AP5M1, ZNF598, ZBTB33, MFF, RPAP2, TAOK2, CAB39, SUZ12, TM9SF2, RB1CC1, ZBTB45, ZBTB21, SNAPC4, GOLT1B, UFL1, KIFAP3, PPP6R2, PRICKLE3, DGKQ, ZNF280C, RLIG1, CMPK1, SEPTIN7, ILK, TRMT10A, U2SURP, DXO, TBC1D10B, USP25, SRP54, CWC22, CHMP2B, AIDA, USP15, NELFA, NUBP2, LTBP3, RNF138, SLC30A5, C18orf21, GATD1, ZNF93, C1QTNF12, DHX34, DTD2, SRBD1, ARMC10, OBI1, NCOR2, AIMP1, STUB1, POLL, PTDSS2, PRR12, RNF20, PPP4R3A, AP2A2, GPR137B, FBXO28, SNX6, TC2N, ATP6AP2, PNKP, MPG, FASTKD2, THOC2, KDM6B, MEN1, ZNF414, PEX13, SELENOO, TMEM126B, C2orf69, ATF1, TCF25, KATNA1, WDR13, UHMK1, TYK2, NSMF, COQ5, NEK7, ZNF580, SLC12A1, C1orf159, NGLY1, COPB2, LEPROTL1, STK4, RAP1A, PDCL, VMA21, PMPCB, SPRTN, HDAC7, CTR9, ATG2A, GGNBP2, SLC25A22, CNOT2, C21orf91, EFR3A, TRUB1, ATP6V0C, ARMC1, AMOTL2, DYRK2, ZFYVE27, RNGTT, SAMTOR, HIVEP3, STYX, RAB5A, MAP3K11, CWC27, CASP8AP2, MIER2, OSTM1, ZMYM1, GXYLT1, PTPN23, NIPSNAP3A, RAP2C, C10orf95, MIER1, MLST8, RSBN1L, DDX6, ATN1, DCLRE1A, LRFN3, SPHK2, RFNG, FERRY3, LENG9, SKIC2, CTBP1, ERGIC2, UPRT, UBE2D1, DLD, GEN1, ZNF669, ADSS2, DNAAF10, GFM1, PPIG, CIC, MROH1, ZNF626, AHCTF1, SCAMP4, TPR, WDR75, TMEM129, ZCCHC10, SF3A2, NUP42, LRRC73, RRN3, SZT2, WAPL, ZNF770, FAAP100, PPP1R2, EXOC5, HMGB1, CAPN10, CTF1, DEXI, PTPN4, VRK2, NAGS, GMCL1, LTB4R, PTCD3, UBA3, DDX52, DLGAP4, TM9SF3, SLC61A1, MOSPD1, PHRF1, BLZF1, MANEA, MFN1, SEC22A, LENG8, SCLT1, RO60, DDX18, SYVN1, LDAH, CEBPZ, NAE1, API5, BCAS2, G2E3, MIOS, EML4, NOC4L, C3orf38, TENT4B, CIZ1, ZBTB6, ZNF570, USP45, FPGS, ACBD3, MNT, ARL13B, TMEM115, UBE2Q2, PHIP, PSMC6, SDAD1, NUP54, ABRAXAS2, USP16, SMIM15, C7orf25, RIF1, LRP10, MSL1, UBXN4, PP2D1, CEP57, PIDD1, ABCB8, ZC3H3, YTHDF3, LRPPRC, DDX3X, MOB4, TUT7, ZNF562, RBAK, NUFIP2, MRPS31, PIP5K1C, PLEKHG2, EAF2, TLK1, MRPL30, STX6, ZZZ3, MTDH, RCHY1, ATG4B, COP1, TIPRL, TOP2B, PGGT1B, RBM45, BICRA, CMTR2, PIP5KL1, SLC33A2, KLHL20, MAP1S, CYLD, CBFB, CITED4, OSTC, UTP6, TRNT1, PPP6R3, TANK, ZFAND6, ZNHIT2, SMARCE1, TGFBR1, BRCC3, ZNF644, TSR3, PRPF40A, PRMT9, BTBD1, MTA1, PAXBP1, RAVER1, NFATC3, ZNF28, ABHD13, SPTY2D1, SACM1L, RNH1, CAMTA2, NUP133, ARMC8, EML3, TMX1, FBXL4, ZMPSTE24, CUL4B, SRSF10, KDELR1, NCKAP5L, EIF2AK3, LEO1, SF1, DNAJC10, ZFP1, MED25, MBD4, TBC1D10A, NLRX1, RAP1B, SCYL1, NPRL3, CCAR1, WASHC4, DPM1, PRKAA1, TXNDC9, ABITRAM, BIRC2, PIGA, LMAN1, SCAP, CSNK1G2, TCEA1, RRM2B, PPP4R3B, ASNSD1, ZBTB11, FIG4, MED16, TMEM170A, WDR26, CC2D1A, PHTF2, FSD1L, TRIP11, USP8, NKAPD1, NUP107, USO1, ZNF638, SNAPC2, LMF2, GPATCH2, CKLF, CDC40, SCAPER, SETD1A, LSM5, ACAP2, NUDT21, SCP2, STAG2, LDLRAD2, WDR6, GALNT1, GOSR1, ZNF654, PGP, ZFR, RWDD3, SCOC, ZC3H15, SPPL2A, TMEM259, TBK1, COPS4, LARP1B, CMTM6, TMEM222, SBNO2, DCK, GOLGA4, SDE2, FYTTD1, CDC42SE2, ING3, NT5C1B-RDH14, PRP4K, ZC3H8, LCAT, OSBPL11, THAP1, RUSC2, RPUSD1, MARCHF7, ZNF765, PNPLA8, CBARP, MICALL2, PRKACA, LACC1, STRN4, MAP3K10, RINT1, SLC30A6, POLR1F, PPIL4, SPAST, MATR3, UBE2J1, ORC4, ENG, ZDHHC24, LAMB2, BROX, TRMT1L, GPN3, FAM174C, SANBR, SLC37A3, MVB12A, SYPL1, TTC33, RAB22A, ARL5B, TARS3, CHID1, RFX1, PER1, TNK2, HIBCH, ZFPM1, CAPN15, INTS8, COPS2, MAP3K6, FHIP2B, ZNF816, ZNHIT3, XPO1, TCAIM, RNPEPL1, FBXO11, KATNBL1, DUS4L, TNRC18, NSRP1, NMD3, LRFN4, THAP12, ADAT3, ZNF628, SSR1, SNX14, TEFM, KIF5B, THUMPD3, PAPOLG, CNTROB, DYNLT4, NDUFAF7, B3GAT3, DMWD, PUS7L, RBCK1, MTM1, TXNDC12, SLC75A1, PGAP6, METTL6, LYSMD3, ENAH, ARHGEF17, IBTK, MRPL1, RBM41, GNA13, DYNC1LI1, MGRN1, ARMC5, TMEM87B, TBC1D25, ZNF468, ATG4C, CAAP1, TMED5, ATP11C, RLF, RAB11B, HNRNPLL, AKT2, SPNS1, TEKTIP1, RTEL1
Column: pone.0079298.s005.xlsx-Sheet1-Supplement_Table3_List_of_685_differentially_and_uniquely_expressed_genes_in_HER2_tumors
Caption: test set. Nine representative genes are shown in Figure 4, and the remainder in **Table S3**  Differentially expressed genes. List of 685 genes that are differentially expressed in HER2-positive tumor samples compared to other groups with a p-value <0.05.(XLSX)  Click here for additional data file

Genes (300): RALGAPA2, SMG7, METRN, INTS15, FAM13A, KIAA0319L, CCDC22, HK2, PLXNB3, ASB13, TRAPPC10, SMARCA4, LBR, PDS5B, SCP2, MCM3AP, SP110, WASHC5, GNL2, ANTKMT, NPL, NAB1, CPVL, ZNF621, RAPH1, SELENOM, ATMIN, BCL2L1, SLC44A4, OGFOD3, RNF216, HNRNPF, KRIT1, GSK3B, NCAPH2, PIAS3, HCLS1, ATF4, NUP205, SLC8B1, VBP1, ITGAV, KIF5B, USP53, POLE, CHD2, LRRK2, PIK3R1, LIN7C, KMT2A, RSF1, ZNF74, MTHFD1L, PPP2R1B, UCKL1, CPPED1, VPS13C, MAP7D1, RAD54B, TEP1, TUBA1A, USF3, FGR, SPIDR, E4F1, ABCC11, GNAI3, TESK2, SON, ANKRD40, WDR6, TOM1, ZC3H13, BDP1, TMEM62, ESRP2, CGN, FKBP10, ANXA9, ZNF552, THOC6, SLC25A12, CMTR2, OSGEP, HSD3B7, WNK4, MATN2, IWS1, EDEM1, TSHZ3, CCT6A, MYO9B, RBBP9, TXLNA, CMTM6, UBE2N, HADHA, PTP4A3, NIPAL2, FOXA1, ERAP2, NEMF, SLC12A7, EIF4G1, RIF1, ITGAX, HDGFL2, MLLT6, REPIN1, GEN1, ZNF576, ISLR, LEMD3, PLCB4, OXA1L, KAT7, ZRANB2, FKBP5, NUCB2, SMG6, ATP8B2, SEMA4D, MAP4, OGFR, HK1, MCM4, RPS6KA4, TLNRD1, NINL, SMG1, PPA1, LRR1, PSMC3IP, TYK2, CEP170, IL27RA, VIRMA, ITM2A, SMC3, HSPH1, WDTC1, MUC16, C1orf198, RERE, GBP3, UBR2, TMEM127, NRDC, CEP104, NIBAN2, TXNL1, NIF3L1, POLR1F, ARL8A, GRB7, FOXO1, ECHDC2, AP3M1, ATF6B, UQCC3, RUVBL1, STRN3, PLEC, TGOLN2, SQOR, OTULINL, ALKBH7, DNAJC7, SNRPA, TDRD7, CACTIN, TBC1D23, IPO7, BARD1, POLK, DNAJB14, FAM24B, XPOT, NCAPD3, RTKN, ZBTB38, ADD1, TAGAP, TENT5C, SPTBN1, AP2A2, ZNF329, LLGL1, MACF1, MRPL48, AACS, GOLGB1, EBNA1BP2, GPN3, VPS16, MRPS18A, NUP214, ARAP2, GCN1, PTPN23, CXXC5, NBEAL2, CYLD, ZNF100, SNAPC4, VRK2, ARFGEF1, STAG1, ZNF232, PCLAF, WFS1, SUPT20H, CEACAM5, MPG, ALMS1, MADD, PTPRCAP, MICOS13, ANKRD50, DAP3, IQGAP2, ARVCF, CMTR1, DDA1, RPL3, SECISBP2, PDCL3, NUDT1, CTR9, PHF12, AIMP2, AIP, KMT2C, RBBP6, IQGAP1, SMC5, IGLL5, AKAP13, CYSTM1, OTUD7B, GEMIN8, MICU2, IMP4, FLII, ATOSA, PHF20L1, ILF3, PTPRU, UPF3B, RNF34, PROM1, DEDD2, TAF1C, LARS1, SOSTDC1, UNK, STAT5A, TANC2, APPL1, NADSYN1, MRPL3, TP53, KIF3A, AMPD3, E2F1, MAP3K4, SSH2, EHMT2, FHIP2B, FBLN2, MRM2, PKP4, SAMD1, THAP5, EXOSC3, MKRN2, PRR14L, MRPL55, FLNB, DDX23, EPRS1, FCHO2, CKAP5, ACADVL, CDR2, KDM6A, KDM5C, KTI12, MAPT, SLC25A19, ANKZF1, CNTLN, KIDINS220, EXOC4, PEF1, PRPF6, PLEKHN1, LYPD1, CNKSR1, SNRPB
Column: pone.0079298.s008.xlsx-1-Supplement_Table_6_Number_of_eSNVs_per_gene; pone.0079298.s007.xlsx-Sheet1-Unnamed_8
Caption: are listed in Table S5. The HER2-associated eSNVs correspond to 303 genes, listed in **Table S6**  Genes associated with eSNVs in HER2-positive tumors. List of 303 genes corresponding to 318 eSNVs in HER2-positive tumors.(XLSX)  Click here for additional data file

Genes (301): MAP3K4, CEACAM5, VPS16, POLK, MADD, NIF3L1, CTR9, PTPRU, NIPAL2, ARL8A, CCT6A, TAF1C, UBR2, SP110, ZNF74, GRB7, CNTLN, PHF20L1, AACS, TXNL1, PTPN23, KDM6A, KTI12, MAP4, SNAPC4, TOM1, CEP170, PIK3R1, LRR1, ANXA9, OTULINL, IL27RA, OTUD7B, NUCB2, MACF1, BARD1, DNAJB14, MTHFD1L, MYO9B, FGR, FAM13A, SEMA4D, SNRPA, CEP104, IQGAP1, PEF1, REPIN1, MLLT6, ATF4, HK2, THAP5, FKBP10, SMC3, KMT2C, RALGAPA2, CKAP5, LRRK2, HNRNPF, SCP2, RPS6KA4, FLNB, TMEM127, VIRMA, RAD54B, GNL2, KAT7, IPO7, NAB1, TESK2, LIN7C, TENT5C, FOXO1, CCDC22, PLEC, METRN, TRAPPC10, ANKRD40, ZNF621, NUP205, ZRANB2, HCLS1, HADHA, MRPL48, MPG, SLC25A19, KIF5B, VPS13C, KMT2A, ZNF552, WDTC1, ZNF232, AP3M1, FKBP5, IMP4, SPTBN1, PROM1, STAT5A, PPA1, FCHO2, CYLD, RBBP6, ATMIN, TMEM62, WDR6, FBLN2, UBE2N, MRPS18A, TLNRD1, RNF216, CYSTM1, CHD2, MICU2, NUDT1, ZNF576, MCM3AP, SMC5, FLII, POLR1F, PRPF6, E2F1, MRPL55, PCLAF, SMG1, ILF3, STAG1, DEDD2, EXOC4, RERE, SUPT20H, OSGEP, RIF1, PIAS3, ALMS1, AIP, RSF1, PLXNB3, NIBAN2, ALKBH7, EHMT2, ITGAX, ITGAV, KRIT1, HDGFL2, DDX23, SECISBP2, GCN1, SQOR, ANKRD50, MKRN2, RTKN, ERAP2, SELENOM, NBEAL2, LARS1, OXA1L, TDRD7, ZBTB38, E4F1, ZNF329, CMTM6, ITM2A, ACADVL, TSHZ3, POLE, DAP3, FAM24B, CXXC5, SLC12A7, ABCC11, LYPD1, LBR, NADSYN1, FOXA1, GPN3, NCAPD3, TYK2, PDCL3, SAMD1, SPIDR, CGN, OGFR, RUVBL1, UPF3B, ZNF100, MRM2, SNRPB, SOSTDC1, PLEKHN1, IGLL5, USF3, MUC16, NCAPH2, XPOT, CHID1, VBP1, IWS1, PHF12, ARAP2, GNAI3, CPPED1, GEN1, SON, GEMIN8, THOC6, BDP1, AP2A2, TBC1D23, AMPD3, NINL, MCM4, KIAA0319L, ARVCF, KIDINS220, WNK4, SMG6, UCKL1, GBP3, SLC44A4, CMTR1, KIF3A, NEMF, NUP214, HK1, RAPH1, MAPT, TUBA1A, UQCC3, ANKZF1, ATP8B2, PSMC3IP, TANC2, MAP7D1, PDS5B, C1orf198, MRPL3, RNF34, FHIP2B, DNAJC7, LLGL1, GOLGB1, HSD3B7, ECHDC2, EXOSC3, PKP4, SLC25A12, CMTR2, EPRS1, SLC8B1, CPVL, TEP1, MICOS13, MATN2, CDR2, CACTIN, ATF6B, PTPRCAP, ADD1, IQGAP2, ISLR, ATOSA, EBNA1BP2, RBBP9, ANTKMT, TP53, GSK3B, EIF4G1, USP53, STRN3, APPL1, NRDC, TGOLN2, KDM5C, SMARCA4, TXLNA, PRR14L, VRK2, ESRP2, UNK, INTS15, PLCB4, WFS1, ZC3H13, NPL, SSH2, TAGAP, HSPH1, OGFOD3, PTP4A3, DDA1, PPP2R1B, ASB13, WASHC5, RPL3, SMG7, LEMD3, ARFGEF1, EDEM1, AIMP2, BCL2L1, AKAP13, CNKSR1
Column: pone.0079298.s011.xlsx-Sheet1-Unnamed_8
Caption: evidenced by lower depth of coverage at the cognate genomic coordinates in multiple tumors (**Table S9**)  List of eSNvs in HER2-positive tumors. List of low and high confidence eSNVs that were detected in HER2-positive tumors.(XLSX)  Click here for additional data file

Genes (119): LUC7L, ZMYM3, ZMYM2, DYRK2, TNIP2, WDR33, PPP2R5A, PAOX, GRINA, SLC25A1, ACTG1, CIAO2B, NSUN5, PEF1, DPH2, FYN, LNPEP, FBXO9, PPM1A, HRH1, MINPP1, PSMG3, RTN4, DCXR, SLC52A2, SET, MGST1, HDGF, HOXD8, NADK, STK16, VEGFB, UBE2Q2, PDCD2, TBC1D7, ZNF385A, POC1B-GALNT4, THRA, LILRB1, LMNB1, NR2F2, TNIP3, PANK1, PKIG, MCL1, ATXN2L, SPG21, ABL1, ARHGEF2, LEMD2, BRD4, PLK4, ATAD3A, KRT18, LOX, GLRX3, RRAS2, COMT, YAP1, GMNN, NOXO1, ISYNA1, BACE1, PLA2G2A, PHF6, TEDC1, SLC10A3, RBCK1, IRX2, RBM34, NOL6, UBE2E3, MPG, CLDN11, HOXA10, SH2D5, S100PBP, CHRAC1, CAV1, KIFAP3, TREM1, DIDO1, ARPC2, RPL28, PABIR2, RBAK, CAB39, ZNF385B, ITGAV, SMIM19, COL6A2, PAIP1, EIF2AK2, DHX16, ARL6IP6, LTK, TTC39C, ZNF286A, EFHD1, NFKBIZ, ITPRIPL2, STRBP, SPRED2, TRPT1, SP140, PTGES2, WEE1, C1orf50, AP1AR, SCAND1, NGRN, CEBPG, BTBD7, PANK2, ACOT7, HDAC8, RCOR3, CTDP1, RAD23B
Column: pone.0079298.s006.xlsx-Sheet1-Supplement_Table_4_List_of_199_transcripts_that_are_differentially_and_uniquely_spliced_in_HER2_tumors_compared_to_other_tumors
Caption: were alternatively spliced in a manner that was uniquely associated with our HER2-positive tumors (**Table S4**)  List of splicing variants. List of 199 transcripts that are alternately spliced in HER2-positive tumors compared to other groups.(XLSX)  Click here for additional data file

Genes (25): NUCB2, WNK4, GSK3B, NUP214, SP110, AMPD3, NIF3L1, IQGAP2, ZNF552, MRPL3, KDM5C, RUVBL1, RIF1, TP53, ERBB2, GPN3, THAP5, OTUD7B, CPPED1, AP3S2, HNRNPF, RERE, ANKRD40, TXLNA, RPL3
Column: pone.0079298.s012.xlsx-Sheet1-Supplement_Table_10_Investigation_of_eSNVs_genes_with_TCGA_exome_sequencing_and_copy_number_data
Caption: (9 genes) or expressed recurrent eSNVs (16 genes), as described above. As shown in **Table S10**  Investigation of eSNVs genes with TCGA exome sequencing and copy number data. Summary of somatic SNVs and CNVs from TCGA exome sequening data in 25 genes with stop gain or nonsynonymous SNVs from our survey panel.(XLSX)  Click here for additional data file

Genes (80): RAP1B, PSMC6, CCAR1, LAMB2, UBE2D1, SF3A2, MATR3, PCNP, TPR, CDC40, HNRNPF, SMARCE1, FYN, IRF3, RB1, DDX23, PDGFB, NUP42, PPP1CC, COPS2, ATF4, THRA, STAT5A, SNRPB, CAV1, NUP205, PRPF6, TP53, PLCB4, CHUK, E2F1, PIP5K1C, BCL2L1, BCL3, SNRPA, UPF3B, PIK3CA, NUP54, PIK3R1, PLK4, FLNB, PRKACA, ITGAV, TUBA1A, ILK, CREB1, COL6A2, RELA, BARD1, NUP133, AKT2, TOP2B, RAB5A, CKAP5, MED1, ABL1, RPS6KA4, NUDT21, UBE3A, BCLAF1, CEP57, HMGB1, CASP3, XPO1, AHCTF1, GSK3B, ACTG1, GNA13, CTBP1, NUP107, RANBP2, TGFBR1, ALMS1, RHOT2, CSNK1G2, NUP214, SMARCA4, MAPK7, ITGAX, RAP1A
Column: pone.0079298.s013.xlsx-Sheet1-Supplement_Table_11_Network_statistics_of_the_nodes_with_5_or_more_connections_in_the_HER2_network
Caption: network have 5 or more connections; whereas 32 nodes have 10 or more connections (**Table S11**)  Transcriptome landscape statistics. Network statistics of nodes or genes with at least 5 more connections in the HER2 integrated network.(XLSX)  Click here for additional data file

Paper: PMC3815156
